Source: Rummagene, which extracts columns of genes from supplementary tables. Genes are given as human symbols even where the study used another organism, and not in the table's order.

Genes (39): GABRQ, PAEP, ENTREP2, GABRA2, AOX1, THBS2, ANO3, SPDEF, KMO, CXCL14, STC1, ATF3, KIF1A, GABRE, DISP3, C1orf116, MAT1A, PCSK5, ELFN2, CST4, NR4A1, CALCR, S100P, MMEL1, CADM2, KCND2, ATP12A, OR2A4, ADCYAP1R1, RIMKLB, PRSS51, PRKCQ, ZCCHC12, SIK1, TNFSF11, DNAH8, SLC15A1, C2CD4A, LEFTY2
Column: 12920_2024_Article_1806.nxml-Table_3-mRNA

Paper: PMC10799537
